Paper: PMC5956079
Source: Rummagene, which extracts columns of genes from supplementary tables. Genes are given as human symbols even where the study used another organism, and not in the table's order.

Column: 41467_2018_4124_MOESM4_ESM.xlsx-SD1-159_3traits-Unnamed_3; 41467_2018_4124_MOESM7_ESM.xlsx-SD4-159_anthropometric-Unnamed_3; 41467_2018_4124_MOESM6_ESM.xlsx-SD3-159-Sexdiff-Unnamed_4; 41467_2018_4124_MOESM10_ESM.xlsx-SD7-159_cardiometabolic-Unnamed_3; 41467_2018_4124_MOESM8_ESM.xlsx-SD5-159_impedance-Unnamed_3; and 1 more
Caption: selected variants that showed European ancestry based genome-wide significant association (P < 5 × **1**)  Supplementary Data 1
Genes (133): NPC1, HIF1AN, GPR139, TFAP2B, DMXL2, RARB, ILRUN, LRP1B, TNNI3K, JUND, LRFN2, PRKN, LIN7C, ADAMTS9, RPTOR, STXBP6, GPRC5B, SLC30A10, MC4R, NAV1, AGBL2, RALYL, COBLL1, NFE2L3, MTIF3, ZNRF3, RREB1, PLXND1, MEIS1, CLIP1, HOXC12, FUBP1, QPCTL, GP2, RPGRIP1L, NLRC3, RABEP1, TLR4, DNM3, ELAVL4, CPEB4, CCDC92, ETV5, RAI1, BCDIN3D, BDNF, NEGR1, CADM1, ERBB4, RAF1, ZNF664, ZC3H4, GNPDA2, PEMT, PPARG, FANCL, SSPN, SCARB2, AFG2A, UBE2E3, MAP2K5, HHIP, KCNJ12, KCTD15, FHIT, GRP, AGBL4, ZFP64, SMAD6, MSC, TOMM40, NT5C2, FGFR4, HNF4G, GNAT2, PBRM1, LEKR1, SBK1, GORAB, LY86, UQCC1, CALCRL, WARS2, VEGFA, EPB41L4B, TMBIM6, CADM2, HIP1, EHBP1, ADCY3, FOXO3, EYA2, FAM13A, PMAIP1, PTBP2, ZBTB43, ADCY9, ATP2A1, FTO, KAT8, DCST2, TEX9, OLFM4, ANKRD55, TMEM18, POC5, CEBPA, HOXA11, RASA2, GRID1, HSD17B12, PSIP1, LAT, MACROD1, SLC39A8, NRXN3, PRKD1, BTNL2, PGPEP1, GBE1, BMP2, ABCA1, MAP3K1, BAP1, HOXC5, SEC16B, KCNK3, KLF13, RSPO3, LINGO2, TCF7L2, ITPR2, TRIM66

Column: 41467_2018_4124_MOESM17_ESM.xlsx-SD14-FavAdip-Overlap-Unnamed_3
Caption: previous work24,28, 10 were classified as BMI + WHR− including seven novel (Supplementary Data **14**)  Supplementary Data 14
Genes (27): KCNK3, IRS1, TOMM40, PBRM1, NRBF2, ADAMTS9, NT5C2, LYPLAL1, ADCY5, MACROD1, CCDC92, RAI1, TCF7L2, ARL15, FAM13A, L3MBTL3, PEPD, DCST2, ZNF664, COBLL1, GRB14, KLF14, ANKRD55, BTNL2, PPARG, SLC30A10, VEGFA

Column: 41467_2018_4124_MOESM5_ESM.xlsx-SD2-UKBB-53WHRadjBMI-Unnamed_2
Caption: data (PWHR < 3 × 10−4, N = 336,107, PWHR ranging from 9.95 × 10−**2**)  Supplementary Data 2
Genes (46): AFG2A, DNM3, SSPN, BMP2, VEGFA, LY86, HOXA11, RSPO3, PPARG, EYA2, MAP3K1, HOXC5, ADAMTS9, MSC, PLXND1, BAP1, SMAD6, HOXC12, SLC30A10, CALCRL, KLF13, WARS2, MEIS1, PEMT, TEX9, COBLL1, MACROD1, ANKRD55, PBRM1, NFE2L3, FAM13A, JUND, RAI1, ZNF664, LEKR1, CEBPA, BTNL2, GORAB, ITPR2, CCDC92, ABCA1, FGFR4, DCST2, UQCC1, CPEB4, ZNRF3
